Paper: PMC8633655
Gene lists read by software from the paper's tables and supplementary files (Rummagene). Names were converted to human gene symbols, whatever the organism studied; row order is not kept.

Column: vdab109_suppl_supplementary_tables.docx-0-Gene
Caption: are reported here (summarized in Table 2), with all remaining analyzed data available in **Supplementary Table 1**  Click here for additional data file
Genes (65): ABL1, AKT2, AKT3, APOB, ARID1A, ATM, BCOR, BRCA2, CBL, CCND2, CCND3, CDK6, CDKN1B, CDKN2C, CSNK1E, CTDNEP1, CTNNB1, CYP2C19, DDX3X, DNMT3A, EIF1AX, ELF2, EPHB3, EZH2, GLI2, H3C3, IL6ST, KDM5B, KDM6A, KMT2C, KMT2D, KRAS, LZTR1, MDM4, MET, MGA, MTAP, MTCP1, MYC, MYCL, MYH11, NIPBL, NOTCH1, NRAS, PPM1D, PRRX1, PTCH1, PTPN11, RAG1, RB1, ROS1, RRAS2, RYR2, SETD2, SETDB2, SLC6A3, SOX10, SOX2, TBR1, TCF12, TCF3, TSC1, TSC2, UIMC1, VEGFA
